Paper: PMC5574792
Source: Rummagene, which extracts columns of genes from supplementary tables. Genes are given as human symbols even where the study used another organism, and not in the table's order.

Column: ECE3-7-6606.nxml--ID
Caption: We radio‐tracked eight fed snakes **1**  Snake identification, number of times each snake was food‐supplemented, and total amount of supplemental food consumed for Sistrurus catenatus during 2014 in Grayling, Michigan, USAF1F2F3F4F5F6F7F8
Genes (6): F5 F3 F7 F2 F8 ATP5PF
